Gene lists read by software from the paper's tables and supplementary files (Rummagene). Names were converted to human gene symbols, whatever the organism studied; row order is not kept.

Genes (11): ADD3, CDK6, CTNND1, ETS1, FLI1, SRGAP1, TPM3, ABHD17C, ERBB4, FSCN1, GAPDH
Column: 13287_2025_Article_4456.nxml-Table_1-Name

Paper: PMC12220125
